Paper: PMC9499209
Source: Rummagene, which extracts columns of genes from supplementary tables. Genes are given as human symbols even where the study used another organism, and not in the table's order.

Column: pcbi.1009921.s008.xlsx-Sheet1-TF; pcbi.1009921.s009.xlsx-Figure_S2A-TF; pcbi.1009921.s010.xlsx-Figure_2B-D_S2A-B-TF; pcbi.1009921.s010.xlsx-Figure_3-TF; pcbi.1009921.s010.xlsx-Figure_5B-TF; and 1 more
Caption: TFs with published ChIP-seq data for all three cell types in the ENCODE database (**S2 Table**)  List of TF motifs and ChIP-seq datasets.(XLSX)  Click here for additional data file
Genes (47): RFX5, ELK1, NFIC, CEBPB, TCF7, MXI1, TBP, ZNF143, ZSCAN29, MAX, REST, IKZF1, NRF1, NFYB, ATF7, SP1, GABPA, MEF2A, USF1, FOXK2, EGR1, NR2F1, NFATC3, TCF3, E2F4, ESRRA, CTCF, CREB1, CREM, BHLHE40, SRF, USF2, ETS1, ATF2, ETV6, ELF1, MYC, ATF3, NFYA, ZNF384, MAZ, NR2C2, JUND, ZBTB33, MAFK, ZNF24, YY1
